Paper: PMC8961784
Source: Rummagene, which extracts columns of genes from supplementary tables. Genes are given as human symbols even where the study used another organism, and not in the table's order.

Column: biomedicines-10-00337.nxml--Markers
Caption: 4, Figure 5, Figure 6 and Figure 7 (panels A and B), S1, and **Table 1**  Semi-quantitative analysis of non-differentiated and RA-induced differentiated developmental changes in SH-SY5Y cellsbNOSDChATGABAGAD-65SSTSYPTH
Genes (5): SST, GAD2, TH, SYP, NOS1
